Source: Rummagene, which extracts columns of genes from supplementary tables. Genes are given as human symbols even where the study used another organism, and not in the table's order.

Genes (20): RRAS2 DHCR24 PRSS50 HBA2 HRC SPP2 RPL13 TSPAN18 HMBS PRXL2A FADS1 LPL IGF2BP3 SLC2A1 HBG1 RETN AFAP1 MARCKS PPP1R9A APOE
Column: v319.xml-Table_1-Neonatal_platelet_enrichment

Genes (19): RTN1 HRG HPX FAM241A APOL1 CP CPT1A CFHR5 PTPRG ABCA3 FETUB C9 EPB41L3 DDO C4BPA ORM2 ORM1 JCHAIN HP
Column: v319.xml-Table_1-Unnamed_5

Paper: PMC11055671
